Paper: PMC10055215
Source: Rummagene, which extracts columns of genes from supplementary tables. Genes are given as human symbols even where the study used another organism, and not in the table's order.

Column: media-2.xlsx-Table_S2_lof_manual_curation-gene_symbol
Caption: of the gene, in a weakly conserved exon, or in the minority of transcripts (**Supplemental Table 2**)  Table S2. Manual curation results for compound heterozygous loss-of-function variants. Here, we provide the variant curation information for the 28 genes that have predicted compound heterozygous loss-of-function variants with AF ≤ 1%. For every predicted compound heterozygous variant pair, we provide the gene symbol, maximum AF in the gnomAD exomes from the two variants (“variant_pair_max_af”), the number of individuals who carry the variant pair (“n_individuals”), information about the position and alleles of both variants, any manual curation flags e.g., mapping error for the variants, and the final loss-of-function curation for both variants as well as the variant pair (“high_confidence_human_knock_out”)
Genes (27): ANO7 ARHGEF37 ATXN3 CCDC66 CNTLN DNAH7 EFCAB5 FAM186A FAM81B FGFRL1 FYB2 GNLY GPR151 IGSF10 KMT2C METTL27 MUC4 OBSCN OBSL1 OR51G1 PIWIL3 RBKS SACK1A SDSL SKA3 TTLL10 ZNF599

Column: media-1.xlsx-Table_S1_CMG_variants-gene_name
Caption: estimate phase for the 293 patients for which both variants were present in gnomAD (**Supplementary Table 1**)  Table S1. CMG diagnostic variants. In this table, we provide details about the presumed bi-allelic causal variants from 293 individuals from the Broad Institute Center for Mendelian Genetics. For each variant pair, we provide the gene symbol (“gene_name”), information about the position and alleles of both variants, whether both of the variants were singletons in gnomAD (“singleton_singleton”) and seen in the same individual or not, the estimated cosmopolitan Ptrans value, the predicted phase based on the cosmopolitan Ptrans value (“cosmopolitan_phase_prediction”), the imputed population ancestry of the CMG individual (“imputed_population_ancestry”), the predicted phased based on the population-specific Ptrans value (“population_specific_phase_prediction”), the known phase from phase by transmission when trio data were available (“phase_by_transmission”), and an explanation for incorrect predictions where applicable (“incorrect_prediction_explanation”)
Genes (216): ABCA4 ABCA7 ACACB ACSS2 ADA2 ADARB1 ADCY5 ADGRV1 ADSL AFAP1L1 AKAP8 ALG1 ALMS1 ANK3 ANKRD36 ANO2 ANO5 APBA2 ARHGEF17 ARMH4 ATP7B BAZ2B BBS1 BBS2 BSN CACNA2D3 CAPN3 CCNG1 CDHR1 CELF3 CELSR1 CEP135 CERKL CFAP410 CFAP46 CHRNE CIAO1 CIAO3 CLEC18B CLSTN3 CNGA1 CNGB1 CNTN4 CNTN6 COG3 COG5 COL24A1 COL6A3 COQ2 CRB1 CRELD1 CSMD3 CUL9 DCHS1 DDX54 DISP3 DLG5 DLGAP2 DNAH11 DNAH14 DNAH2 DOCK6 DPAGT1 DYSF ELAPOR2 EYS FANCA FAT1 FAT4 GFPT1 GMPPB GPR155 GRM4 GYG1 HEATR1 HECTD4 HELZ2 HERC1 HGSNAT HSPG2 ICAM5 IDH3A IDUA IFT140 IGHMBP2 INTS11 JMJD1C KALRN KAT14 KCNH4 KDM5B KIF1C KIF26A KMT2D LAMA2 LAMA5 LAMC3 LIG1 LONP1 LRFN2 LRP1B LRRK2 LYST MACF1 MAN2C1 MAP1A MAP3K4 MAPK15 MAST2 MCM3AP MED24 MERTK MINK1 MKS1 MOV10L1 MRPL33 MRPS34 MSTO1 MYBPC2 MYCBP2 MYH2 MYMK MYO7B NDUFV1 NEB NHLRC2 NKX2-3 NPHP3 NPHS1 NPHS2 NR4A1 NTN5 NUP188 OBSCN OTOG PACSIN2 PCARE PDE6A PDE6B PEX5 PHLDB1 PHYH PI4KA PIK3CG PKHD1 PLA2G4E PLA2G6 PLCH2 PLEKHG2 PLXNA4 PMPCB PNKP PNPLA7 PNPT1 POLG POLQ POMK POMT1 PPFIBP2 PPT1 PREX1 PRRC2B PTPRG PYROXD1 RAPH1 RDH12 RGL3 RP1 RPE65 RPGRIP1L RRP36 RYR1 SACS SAMD11 SBDS SDK1 SFXN5 SGCA SGCG SHQ1 SLC22A24 SLC45A1 SLC52A2 SLCO1A2 SPTBN1 SRRM2 STEAP3 SZT2 TANC1 TBC1D8 TENM2 TENM4 TIAM1 TLN2 TMEM67 TPR TRIM32 TSEN54 TTC28 TTI1 TTN TULP1 UNC13B UNC5D UPF1 USH2A UTRN VARS1 VIRMA VPS13B VPS13D VPS37D WDR19 WDR24 WDR81 ZNHIT3
